Paper: PMC7774980
Source: Rummagene, which extracts columns of genes from supplementary tables. Genes are given as human symbols even where the study used another organism, and not in the table's order.

Column: pone.0244098.s003.docx-0-Commonly_regulated_transcripts_and_proteins_two_test_groups
Caption: proteins in plasma (ATRN, CHGA, CPQ, CTBS, CYCS, ESYT1, F7, LTA4H, PF4, PVALB, SMPX) (**S3 Table**)  Transcripts and proteins in thyroid and plasma tissue with statistically significant differential expression levels for two out of four groups.(DOCX)  Click here for additional data file
Genes (237): ACAN, ACTR2, ADA, ADH1A, AKAP12, ALAD, ALOX12, AMBP, ANXA8, AOX1, APCS, APOA4, APOC1, ATIC, ATP2A3, ATP5IF1, ATP5ME, ATRN, B9D2, BCAM, BGN, BID, BIN2, BLMH, BLOC1S2, BLOC1S5, BPIFA2, C1QBP, CA1, CA2, CALCOCO1, CALD1, CAMK2G, CANX, CAPZA1, CEACAM1, CHGA, CHGB, CLIP2, CMSS1, COMP, COPS4, COTL1, COX5A, COX6A1, CPE, CPLX2, CPQ, CRK, CRYAB, CSRP3, CST3, CTBS, CTH, CTNNB1, CTSC, CTSH, CTSZ, CYCS, DLGAP4, DMBT1, DNAH12, DNAJC3, DPY30, ECHDC3, EEF1A1, EIF3A, EIF3J, EML1, ENTPD2, ERC1, ESAM, ESYT1, F7, FABP1, FABP5, FCER1G, FLNC, GALNS, GALNT13, GBP2, GCSH, GDI1, GLG1, GMFB, GP1BB, GP5, GPNMB, GPT, GSTA2, GSTM1, GSTP1, GYG1, H1-0, H1-4, H2AZ1, HAGH, HBB, HEXA, HEXB, HMGA1, HMGN2, HMMR, HNRNPA3, HNRNPC, HP, HSPB8, HSPE1, HYOU1, IDH2, IGFBP4, JPH2, JUP, KRAS, KRT1, KRT10, KRT14, KRT18, KRT2, KRT5, KRT6A, LDHB, LGALS1, LMAN1, LMNA, LMNB1, LRRC59, LTA4H, LY6G6C, LYN, MAP1LC3A, MB, MDH2, ME1, MPZ, MRPS31, MYH4, MYH9, MYL1, MYL11, MYL2, MYO9B, NAGA, NDUFA5, NDUFS2, NEXN, NPM1, NUCKS1, NUCLEOLIN, NUDT21, OCM, ORM1, PACSIN2, PAICS, PBXIP1, PCNA, PCSK1N, PCSK2, PDHA1, PDIA4, PDLIM7, PEPD, PEX19, PF4, PGAM2, PLA2G15, PLCB4, PPP1R12A, PPP1R1A, PPP3R1, PPT1, PRDX2, PRDX4, PRKAR2A, PROC, PSMA3, PSMA4, PSMA6, PSMB7, PSMC2, PVALB, RAB9A, RALB, RAP2B, RARS1, RESP18, RHD, RIDA, RPL17, RPL29, RPL6, RPS10, RPS2, RPS7, RRAGA, RWDD1, S100A6, SCG5, SEC22B, SELENOW, SELP, SH3GL1, SIDT2, SKP1, SLC25A3, SLMAP, SMPDL3A, SMPX, SPP2, SPR, SRGN, STMN1, TAGLN2, TG, THRSP, TIMM9, TMED7, TMOD1, TMOD2, TOR1AIP2, TOR3A, TPD52L2, TPM4, TPP1, TPP2, TPPP3, TRARG1, TRIP10, TSC22D3, TTR, UBA5, UBXN1, UCP1, UQCC2, VAMP2, VAMP8, YBX1

Column: pone.0244098.s002.docx-0-Commonly_regulated_transcripts_and_proteins_three_test_groups
Caption: proteins in plasma (CYP27B1, DSG4, RRAS, TAOK3, TGM3) were identified as potential exposure biomarkers (**S2 Table**)  Transcripts and proteins in thyroid and plasma tissue with statistically significant differential expression levels for three of four groups.(DOCX)  Click here for additional data file
Genes (152): AIFM1, AKR1A1, AKR7A2, ALDH2, AMBP, APOA2, APOD, ARHGDIA, ARMC10, ATP5F1C, ATP5MK, ATP5PD, ATP6V1B2, BAAT, BASP1, BCKDHA, BSG, C3, CA1, CA2, CAPN1, CAPZA2, CAPZB, CAT, CAVIN3, CCT2, CDNF, CLIC5, COL1A1, COL1A2, COQ9, COX7A2, CP, CPT1B, CPT2, CRELD1, CSRP3, CTSD, CWC15, CYB5R1, CYP27B1, DDX39B, DSG4, DSTN, EEF1A1, EIF3G, ESYT1, ETFDH, FGB, FTH1, FXYD1, GAA, GAP43, GATC, GMPR, GNA13, GOT1, GPC1, GSN, GSTP1, GSTZ1, H3-3B, HBA1, HNRNPA2B1, HSDL2, HSPB3, IL1RAP, IRGC, KNG1, KRT13, KRT15, KRT19, LAP3, LGALS7, LHPP, LXN, MAPK3, MCAM, MCM8, MRRF, MT-ATP8, MUSTN1, MYL3, NDRG2, NID2, NOVA1, NUDT9, NUP93, OGDH, PARVA, PDLIM2, PFKM, PGD, PHRF1, PLG, PPIB, PPIF, PPP1R7, PRDX2, PRKCA, PRSS1, PRXL2A, PSMB2, PSMB3, PSPC1, PTH, PYGB, PYURF, RACK1, RBM20, RPL10A, RPL18, RPS14, RPS15A, RPS23, RPS26, RPS3A, RPS4X, RPS8, RRAS, S100A10, S100A4, SCG3, SCGB1A1, SEPTIN8, SERPINA6, SERPINB10, SERPINH1, SLC3A2, SNCG, ST13, SUCLG1, SVIP, TAOK3, TCP1, TF, TGM3, TNNI1, TPM1, TPO, TPT1, TUBA8, TWF1, UCHL1, VAMP3, VAT1, VCP, VDAC2, VDAC3, VWA1, WASL, WDR1
